Paper: PMC8909913
Source: Rummagene, which extracts columns of genes from supplementary tables. Genes are given as human symbols even where the study used another organism, and not in the table's order.

Column: cancers-14-01231.nxml--Marker
Caption: as well as the development of aggressive behavior and an attenuated response to therapy (**Table 2**)  Bioactive cytokines and growth factors secreted by CAFsEGFHGFIGF-1SDF-1FGF-1FGF-3Inflammatory MediatorsIL-1IL-6IL-8IL-11LIFVarious chemokinesProangiogenic FactorsVEGFAFGF-2PDGF-C
Genes (8): CD70 CD74 CDK1 FAP MME PDPN POSTN S100A4

Column: cancers-14-01231.nxml--Mitogens
Genes (11): EGF FGF1 FGF2 FGF3 HGF IL11 IL1B IL6 LIF PDGFC VEGFA

Column: cancers-14-01231.nxml--Proinvasion_Factors
Genes (6): CCL5 HGF IL11 IL6 POSTN SPP1
